Paper: PMC8733275
Gene lists read by software from the paper's tables and supplementary files (Rummagene). Names were converted to human gene symbols, whatever the organism studied; row order is not kept.

Column: mmc1.xlsx-Predicted_Regulators-Upstream_Regulator
Caption: Supplemental data 1: Excel file detailing additional analyses
Genes (991): APP, HRH3, CLDN7, IL7R, TET2, DDR1, PTGS1, CALR, SYVN1, PPARA, NF2, CHRNA3, MLX, COL2A1, IL10, LRP1, AIRE, PSMB11, RCOR1, MTA1, NR4A3, SCGB1A1, HPSE, PDCD4, STAU1, OGT, CBFB, AR, SIPA1, CLEC10A, CD1B, PLP2, PPARG, GLI2, RYK, MAFB, CEBPB, SPAG6, CDC37, CCL5, WNT1, MRTFA, SPOCK1, TXNDC5, PAX1, RFX2, SMC3, EGF, HIP1, IL2RG, PMEPA1, SLC39A8, FAT1, NSUN6, IL6ST, EFNA4, HOXA10, MKX, OGA, DIRAS3, TEAD1, VTN, GPNMB, ONECUT2, RASA1, CD99, EFNA3, MYBL2, ALDH1A2, PTGS2, IBSP, FOS, C5, ITGA1, MAPK1, IKBKG, ID3, TBP, JUNB, EFNA1, P4HB, PRKD1, CHST11, IGFBP2, TCF21, MEF2D, TBL1X, ANGPT1, MUC1, HGF, AREG, FH, IL32, AKT1, LEP, IGF1R, CDK11B, ZFP57, PRKCA, ITGA4, DYSF, RFXAP, SLC2A1, RUNX2, TFAP2D, URI1, SOX7, INPP5K, TNFRSF1B, HBEGF, PGK1, IL1R1, STAT6, HNRNPAB, TFAP2A, IKBKE, GRP, IL4, F2R, COL18A1, NRG1, TGM2, ERBB4, TNFSF10, PALLD, ATF3, PAX3, THBS2, RXRA, CTNNBIP1, EED, SOX2, CTBP1, SPP1, NR4A2, EDNRA, ADORA1, IL1A, TSC2, NDUFA13, L1CAM, MYCN, PHF21A, HMOX1, MAP2K3, PTK2, FUT7, RETNLB, CD44, FTH1, FOSB, TSC1, DNM2, EN2, ORC2, RAP1A, PLAGL1, NCOR1, SSTR2, ETV5, NFE2L2, ABCB4, RGS2, CAPN1, LCN2, BCR, TRPV6, PIN1, SPI1, FGF7, CD40LG, SENP1, SPINDOC, OSM, CCND1, POU3F1, NFKBIA, TWIST2, GMFG, BTBD7, CXCL9, AKAP12, HDAC6, PODXL, HNF1B, DCX, NEDD9, LIMS2, ADRA1A, FOSL1, HDAC3, S100A2, TP53, ACVRL1, CDH2, MDC1, LAMB1, S100A10, ATP6V0A2, KLF9, MAP2K7, LOX, HSP90AA1, NFKBIB, EGR1, ITGA7, GSTT1, SF1, GPD1, AIF1, ERBB2, ECM1, KLF7, OCLN, ITGA5, PITX2, RBL1, TNFRSF1A, LSP1, CEBPA, DNTTIP1, CCN3, PIK3C2B, SULF2, IGF1, SMARCD3, PROC, BHLHA15, DPP4, SPDEF, BMP7, PLG, TIAL1, TEAD4, STXBP4, DAB2IP, WNT5B, USF2, CUEDC2, CDH17, CHRM3, DDX54, ITGB5, CCN1, VEGFA, CAMK2D, NGF, CLDN1, IL6R, SCGB3A2, PELP1, LIPE, ESRRG, PTGER2, SMAD4, CMA1, ROCK1, E2F1, LOXL2, LPAR1, UPF1, GIT1, NTRK1, KRT14, VIPAS39, TP73, IL1B, CAV1, CCND3, DSP, CYP1A1, MAD2L1, AVP, TTN, LAMA4, CYP26B1, ADGRV1, PAK6, PLAA, NFYB, ELANE, CRTC1, SMAD7, PLAUR, SMARCA4, USP6, HOXA7, ACOX1, ALOX15B, SFTPD, IFNB1, CHI3L1, PRKCQ, CCR1, TMPO, KLF5, FSCN1, AXL, FOXC2, TRAF2, PRDX6, SAV1, TAT, LRP8, HNRNPD, WWOX, RET, KLF2, PLXNB1, CALCA, GUSB, MAPK3, FGF13, DEF6, MED16, ACAT1, CXCL12, ITIH1, E2F3, CYP1B1, DICER1, RFX1, ELF2, GBP2, THSD4, CTCF, STAT3, BAHD1, NPR1, ZNF384, LIMS1, GTF2I, S100A8, HTR7, EXT2, EZR, MMP9, IFNG, PRMT6, SOD1, CREB3L1, MAPK6, DERL1, GHR, TIMP1, MIF, SIN3A, PTEN, CNOT3, ADAMTS9, ITGAV, CTNNB1, YBX1, ZBTB7B, AHR, SIN3B, AFP, ETS2, TNFAIP6, PIK3R1, ALKBH5, TAF4, CYP4A11, PIK3C3, DDR2, NUP62, MCAM, BSG, F2, DYRK1B, IL20, ROR1, NR4A1, DLX4, SIAH2, NFKB1, THY1, CAPNS1, BAG6, PATZ1, MAPK14, HAND2, ERBB3, ZNF496, STX2, TRAM2, TEAD2, TMBIM1, KDM3A, INPP4B, TBX5, SOX9, FKBP1A, LAMA2, APOE, IGF2BP1, PHB1, EGFR, NOSTRIN, FBN1, EPHA2, ZIC3, P2RY4, PRR13, ILK, COLGALT1, PECAM1, CIITA, HIF1AN, KCNN4, H3C14, HOXB7, ACE, FGF16, NKX2-1, SDCBP, RUNX3, SPARC, SMAD2, ELF5, SREBF1, NR3C2, PRKG1, ADRB1, FBLN2, STK11, POU2F3, FOXN2, IL2, IL6, ILF3, APC, SP110, SAA1, ATF2, NRAS, PIAS3, NFAT5, PRKCB, HOXA3, SP7, SERPINH1, H3C6, SMAD3, GLIS2, ID2, RIPK1, ONECUT1, ELK1, LTB4R, PLN, LAMC2, CCL1, VCAM1, TRAF3IP2, JAG1, AK1, CXCL8, HOXB13, RELA, IRF6, CXCL3, TGFB1, LILRB1, TDP2, HDGF, KITLG, PLAGL2, EFNA2, SOD2, HCAR1, PDGFB, JUN, MYOCD, TAC4, HBB, IRF2, FBXO42, SRA1, NRBP2, ERG, ADCYAP1, CX3CL1, RPRD1A, TFCP2, ANXA1, GREM1, PRKCD, BRD4, EZH2, ADGRF5, TNFRSF11B, KMT2D, MAFF, TNK2, GAS7, S100A14, POU2F2, HOXD3, LTBR, BAG1, TFAP2B, HDAC10, SCUBE3, EIF3M, DAXX, TWIST1, IL11RA, GAST, GDF2, CREB3, SOS1, MCF2, F10, DCN, FKBP8, ADAM9, SMAD1, HEYL, MRTFB, IL13, PRKAA2, EHF, CITED1, CBX5, RAD9A, MYCBP, MMP13, MYB, CCNA1, VCL, PRDM5, EPO, CD38, AGT, PIK3R2, FGF3, MEF2C, AGXT, ZFP36, SPTLC2, DISC1, FKBP5, NUDT21, TRRAP, RIPK4, PPBP, GATA5, SLC16A3, EHD1, AQP3, PGR, DDX20, RLN2, TREM1, GLS, FGF2, HSPA9, SPIN1, KAT7, NR3C1, FZD8, MMP1, APLNR, PFN1, CDK9, XRCC5, MMP7, GATA2, DMD, PPARD, CEBPD, TMSB4X, PKM, CEBPE, POSTN, IL15, AKT3, CASP6, ATF4, CCR2, CAMK2G, TCF4, MTF1, MYH10, PRL, HMGA1, MAP2K5, WT1, CUX1, ADRA1D, SART1, LAMTOR5, CXCL11, ARNT, KMT2C, PHLPP2, HSD11B2, SP1, MED1, HOXC9, NR1D2, LTB4R2, CD36, IGF2BP3, LAMA1, KNG1, EPHB2, CLCN7, ADAM17, MAPK9, AFAP1, PTPN9, RYR2, YAP1, NR1H2, IGFBP7, ZMYND10, ATXN3, NOS3, VCAN, GLIS1, MAPKAPK2, ITGB6, MTOR, SART3, RASSF1, ADORA2B, SMARCB1, BMX, CBX2, TGFBR1, HOPX, JUND, EPAS1, TGFBR2, CTSG, MAP3K12, EN1, PLCG1, CD300LF, SAT1, NME3, ANKRD17, MSLN, FOXO1, SEMA3F, IL17A, KRT8, IRF5, ZNF24, SFRP2, C9, THRB, FGFR3, ID4, CYP2C9, C3, IKBKB, PTHLH, HBG1, GPER1, KDM1A, ESR2, WSB1, PEMT, BCL2L1, PTAFR, TNFSF12, ESRRA, ITGA3, ALOX12, SRC, MAP2K1, KDM5A, RXRG, FGF10, ENTPD5, SNAI2, RBL2, MAP2K6, JMJD6, FOXA2, SNAI1, PDX1, PTP4A1, IL22, HRAS, CAT, PKP2, SLC25A13, NTS, RAF1, RALBP1, SLC29A1, F3, XDH, SIRT1, HNRNPR, NR1H4, KCNMA1, LDLR, RASGRF1, GAL3ST1, NACA, PXN, KLF6, ADRA1B, PSMB1, SORT1, DKK1, IL17RA, CXCL6, ZNF350, AMBP, SLC5A5, OPRM1, NET1, AKT2, BRD2, B4GALT1, CLU, NR0B2, HLTF, TIA1, BCL2L12, LIN28A, PRKCH, RECQL, KDM4B, HNF4G, SPRY1, AP2A1, PPARGC1A, KAT2B, AGER, GNA15, HSF1, ADORA2A, TPR, PPIA, ZYX, CCN2, PRKRA, CDH1, BIRC5, SNW1, KDM8, CSF3, PLAU, NR1H3, NKX2-3, RHOA, MYC, KLF11, CD276, RFXANK, PBX2, CYP1A2, SEMA7A, HNRNPA1, RNF14, SFRP1, SLC48A1, PRNP, MAP3K1, HDAC1, ID1, PPP1R13L, FAS, P2RX4, PPRC1, SERPINF1, MLH1, UGT2B17, PRKCZ, POU2F1, VEGFC, NFYC, BRMS1, PLAT, ENG, PTPN6, PARP1, DDB2, CACNA1C, CLDN2, SP3, FLI1, S100A7, NT5E, FOSL2, ASGR1, GATA4, CCL18, LRP6, TGFB3, FHIT, FBLN5, EHHADH, FGF8, VIM, ELN, PRMT5, EFNB1, MDM2, RNF11, NEUROG1, INHA, EFEMP2, IGF2, NBN, CREBBP, EDN1, BMP2, WNT3A, NOTCH1, NFATC4, TAGLN, CSF2, PTH, SFTPA1, INHBA, FNDC5, RAD21, GREB1, BEX2, HOXB5, HAS2, ZNF106, HNRNPC, TNFRSF14, AKIRIN2, FOXM1, POU3F2, GDF5, TINCR, EFEMP1, SP100, ETS1, S100A12, STAT4, CDH4, NSD1, RXRB, CASR, TLN1, MAP3K4, UGT2B15, LGALS3, EXT1, GDF9, S100B, EGLN3, RCHY1, ITGA2, CEBPZ, NEK7, PLTP, TNFSF11, NREP, IL17B, IRS1, IL10RA, S100A9, GFRA1, TGFB2, PPP1R3A, RAPGEF4, INSR, INHBB, COL7A1, TFAP2C, BRAF, VPS18, EAF2, KCTD11, PDGFRA, TFEC, TMPRSS4, ADA, PRSS8, TIMP3, BTC, CEBPG, IFNGR1, RALA, VGLL3, CBL, SPINT2, PPM1A, NPPB, STK38L, KMT5B, PPP3CA, UPF2, TFRC, S100A4, TP63, PTGES, GTF3A, ITGB1, LAMC1, NQO2, HDAC2, COLQ, TNF, YY1, RAG2, RRM2, CR1L, RECQL4, CD209, IGF2R, CCL2, PRMT1, TEAD3, SCAP, KLF4, NFKB2, SUCO, HTT, FOXN1, TBXT, ITGB3, PTMA, FEV, GFAP, RAC1, MZF1, PA2G4, GRB2, GFPT1, IFNA2, HDAC4, C3AR1, RECK, GPR39, EFNA5, MTPN, EIF3E, SULT1E1, HIF1A, PTPRE, MAPK8, RSL1D1, CHUK, BCL2, COL4A3, SMARCD1, C5AR1, HR, TPM3, FGFR2, GLI1, LGALS1, NRXN1, FGFR1, MMP12, AEBP1, ASH2L, CACNA1A, PLA2G5, PBX1, PTPN3, BCL11A, ZEB1, FN1, SMG6, CREB1, KRAS, THBS1, CD151, NUMBL, ANGPT2, HOXA4, ROCK2, FLNA, ESR1, RNF6, KRIT1, FGF1, RFX5, CPEB1, PHGDH, DUSP1, MBD2, VGF, IGFBP1, ZNF750, TAB2
